Paper: PMC8675493
Gene lists read by software from the paper's tables and supplementary files (Rummagene). Names were converted to human gene symbols, whatever the organism studied; row order is not kept.

Column: 13073_2021_1001_MOESM3_ESM.xlsx-S2_Biomarkers_TC5-Table_S2_Genes_differentially_expressed_in_cluster_5_for_Ho_et_al_dataset
Caption: the resistant condition are differentially sensitive to bardoxolone methyl (NF-kBi) and unresponsive to AZD6482 (PIK**3**)  Additional file 3: Table S2. Genes differentially expressed in cluster 5 for Ho et al. dataset
Genes (2190): SQLE CDH13 GUCY1A2 ESD RAMP2 GPC1 ASF1A RAB27A RPS23 UBE2H ACSL3 MORF4L2 SERPINF1 NDC80 MGLL BNIP3 S100A3 TTC39C TNNT1 TGFA FABP4 INPP1 BASP1 GCH1 FEZF1 ETV7 IMMP2L CXCL1 CTSC NIP7 RAC2 SOX15 B2M COL6A2 TAFA3 HOXB2 ANGPTL1 NASP SAMM50 GAS2L3 PYGM JAKMIP3 ZNF22 SEC61G MED10 RAB13 HSPA5 H2BC5 CTSZ RNF24 WFDC2 ESYT2 CAPN3 LAMA4 A2M ITGA3 RGS12 EGR3 EBNA1BP2 GNG2 MRC2 CARMIL3 SORCS3 CCDC85B CTNNB1 OR6A2 NPM1 ZNF485 TMED9 LRRC2 FSTL1 MYL6 VMP1 PDGFA CFAP263 NNMT FAM111B TLN1 MTUS1 NUCLEOLIN NRG1 CRYL1 RASGRP1 TLR3 BCL2A1 PDIA6 ATP6AP2 PTP4A3 MGAM2 CALM1 NBL1 MIMS1 SMC3 ZNF536 LXN ENO2 ROCK2 EIF4A2 KNL1 LMAN1 NOL4L CHD7 RAB5A CLSTN3 RARA CARMIL1 SEPTIN4 SCML4 SHC1 NMRK2 SOX6 CLN6 LTBP1 NMB EMP1 RGS2 MTA2 SMTN LAPTM5 CLK1 TNFRSF1A AKAP3 POP7 TFPI2 GAL MYC PGM1 PIK3R5 AVPI1 CCNA2 XBP1 PSMC1 GSTT2B ASNS NSG1 F2R AK4 NUAK2 ADAM17 KIF20A TGM2 NXT1 POLR3K CADM1 GPR137B PPP1R14B PROX1 NCOR2 MXD3 PRDM1 STC1 SERPIND1 USP53 KCNH2 MPP4 PMP22 TUBB2B PRKD3 SERINC2 TRIM58 FOXP1 PHETA2 INTS9 TBC1D16 ULBP1 KIAA0930 ITGA6 CALM3 CD151 CTSD KCNK3 RACK1 PLP1 PSMB6 DUSP2 RGS3 CA12 TSSK6 IFITM3 ACBD7 MAK ATP6V0B ATP2B1 RIOK3 COL9A3 TMEM138 USP1 RTP4 PBK CCL26 TIMM50 PAWR NDUFA8 SMC5 H2AC25 MT1X SNRPB ARHGEF6 CIRBP ELAVL2 YPEL2 TOP1 TIMP1 EIF5 SERINC5 CARHSP1 ARID5B HTN1 MT-CO1 CTDSPL PCNA SLC1A5 PSME2 IDH1 BSN SDCBP SRM RTF2 RPL10A FXYD5 NDUFS4 HERPUD1 GPSM3 SFRP1 GPR84 PDGFC CKS2 PDPK1 POMP SRPK3 NDUFC2 SRSF7 MXI1 ARL1 MMP2 PSMC4 S100A1 GEM GTF2IRD2 HPGD RBM12B WDR43 CYSTM1 BCHE MCL1 SLC3A2 PEG10 HNRNPA2B1 PSMD6 WNT9A CHN1 FKBP9 EIF1B PRSS35 DRAP1 MARCKS GMFG YPEL5 DCAF4L1 CCL28 GULP1 PRUNE2 CD72 MTHFD2L SGK1 POMK SNTB1 FBXO32 LAMA3 OTUD7B PLEKHH2 OR52I1 SSPN BCAS2 CKLF RGPD5 CLIP1 ITGA10 SOD3 TSPAN10 XRCC6 FLNB PSMA4 NTNG2 RAET1G PCID2 YIPF5 SMC4 MYL10 TP53 SLC27A5 PDE6G ECSCR UNG PPIG RAC1 MYLK ZBTB46 DDX60 FAM110A SPAG4 CD74 KCNAB3 APOLD1 ZNF714 SERPINE1 ZFP36 TPX2 RPS15A CHAC1 LOXL3 GLTPD2 NEDD9 S100A10 CPA4 APOD LAG3 KRT17 NGFR CPN1 SRSF2 RBM42 IFIH1 NR4A1 GABRD SLC47A1 TCEAL3 NFKBIA CACNA2D4 PLEKHA5 CSTB CALD1 PRELP CTF1 MDM4 MT-ND5 HNRNPDL ZBTB38 CTHRC1 SMAD7 EMC3 GYPC PDE2A PIR NAV2 EIF5AL1 TTC21A SUMF2 CDC25B SLC25A4 KDELR2 SFXN1 H1-5 KCTD16 RIT1 CARD10 MCRIP2 NECTIN2 MDK TAF1D SLC52A2 LTBP2 CHIC2 FIGNL1 ZNF462 SET IFI44 C1QL1 AJUBA WFDC3 XK RAN EFNA1 PRSS23 CKAP2L CEBPG EVA1B SYT17 SPARC BDNF PRR5L DOCK5 TRABD2B RPL7 POLD3 H1-4 HEY2 CHAMP1 SERPINH1 TBL1XR1 SRSF3 FCER1G CD83 ZFP36L1 PSD4 PLRG1 HAS2 CLCN7 FTH1 MYEOV MITD1 STOML2 RHEB EHD1 GPRC5A SMOX P2RX7 AP1S2 SNRPB2 ZNF772 ZEB2 MOXD1 COL1A1 ANGPTL4 SLC25A48 PSMB3 OAF DUSP9 FHL2 GLI2 TMEM59 FAM89A BLOC1S2 RSRP1 HNRNPH3 MT2A KNSTRN LUZP1 PLAAT3 BUB3 UPP1 IQGAP2 CD44 KLK1 ADAMTS1 KIF23 CARS1 TMSB10 SSB LONRF1 IFI6 TBC1D7 DLD TNFSF12 LRRC75A FAM171A1 HIVEP3 LPIN3 MIMS2 TBC1D24 PRRX1 WWTR1 MAD2L1 IER5L CYP27C1 RABGGTB SCG5 EGR1 DNAH1 TPT1 MPZ SMAGP RBM3 SHMT2 CNKSR1 DNAAF5 EEF2 EPB41L2 ARL4C IL7R SLC16A3 FUS PLEKHG1 CNN3 PRSS53 ASRGL1 PDLIM7 ATP5MC3 CALHM2 HMGB1 UBE4B S1PR2 SPINK1 DAAM2 CD5L L3MBTL3 ARHGAP18 FAM3B PPME1 TLK1 PIM1 UBE2C TTC14 KCTD9 HILPDA UNC50 PLPP2 SLC5A4 TMEM88 RACGAP1 EEF1D PRSS56 FAM20C MET TAF7 SAR1A RPN2 HACL1 PDLIM4 BIN3 ELMOD1 EBF1 RHOA PHACTR1 MRPL47 ATP6V0E1 RPL3 CCDC154 IFT70A BTF3 KIAA1217 EMP3 MSMO1 NKX2-5 THAP5 GDPGP1 ASPM CA8 ATF3 HYI TBX2 TCF19 LCE1A ZNF136 LPP SPON2 UACA ALLC EAF1 MID1IP1 CDCA7 IL13RA2 VAMP8 CIRSR SAA1 DNAJB13 ZFP36L2 SSBP1 KRT10 CCT8 METTL9 LPXN CRCP IGSF6 TAF9B KLF9 CHCHD6 SEPTIN7 NOTUM NTRK1 TRPM1 TSPAN13 TXN SESN2 TGFBI SYNE2 CFP TMSB4X MTHFD2 CHMP2B KCNJ13 LTBP3 BBS2 AKR1B1 TMX4 ABL2 H2AZ1 HSPA1B SNCG PLA1A APOC1 UBA6 INHBA FAM184B GOT1 FAM89B HIPK2 CPNE9 FLG YWHAH GBP1 PRR9 IQUB SLC2A1 MPG GLB1L3 CTSG LGALS1 ACOX2 PSRC1 NXT2 PTGR3 SPIN2A SORBS2 NPTX2 BCAS3 MT-ND1 GLIPR1 CDC42EP4 ARHGDIB GAS7 DEPDC1B RPS5 CSRNP1 MAGEA12 EIF4A3 SPRY1 FRMD4B TMEM158 TOX2 RBPMS2 BIRC7 SKIC8 CALR NDUFS6 LY6G5C NEK10 WAS ANKLE1 CST3 PRDX1 MT-CYB CENPE PMAIP1 H1-0 EPHB3 UBE2T BNIP3L CDKN2D PTGES PSMB1 RAB31 CCDC9B AHNAK2 DAPK2 YARS1 P4HB SMS PBDC1 XYLT2 TAGLN2 NEK2 HMG20B CASP4 DDAH1 SALL2 ID3 ZNF608 DYNC1LI2 CHAF1A ATP8A1 CCN2 VKORC1 SPCS2 ISG20 HOXB9 CREB3L2 MUC19 PPARG RPS18 SPDL1 CKS1B KIAA0232 PDLIM2 MMP9 FOXM1 ZFR TRAK2 FAM50A SLCO5A1 LYPD1 LYSET SPX SMIM3 PRDM7 BCAR3 IQGAP3 CTH HSBP1L1 SGMS2 PREX1 ZNF689 DHRS2 LDHA CMTM5 ETV4 WTAP FGD4 HPS4 TAS2R4 SOD1 MYH15 TUBA4A CBX6 PABPC5 IKBIP GLIS3 ZYX HLA-C IGSF8 SPRR2D S100A16 GOLGB1 CCL20 RTCB SLAMF9 S100A4 PPARGC1A PLIN2 DCSTAMP SMIM13 TRIP6 PRKAR1B FRAS1 TM4SF19 KIF14 PPDPF ARSG LHFPL6 RAPH1 SLBP TBX3 DAP HECW2 IVNS1ABP TOR1AIP2 ELF1 SH3KBP1 WNT6 GALNT14 TNNI1 ADGRE1 IL27RA PER3 PGAM1 SLC16A6 ANKRD29 CDKN2A PDE4B SNAPC1 FXYD7 CENPA PFKFB4 ERO1B MTCL2 SCG2 RTN4 SOCS1 BCL10 PAXBP1 HMGN2 DNTTIP2 CBR3 MYRF TOB2 MAZ KLHDC1 CNDP1 RYBP TCEAL1 SELENOM SPDYA PPP3CA HNMT NCBP2AS2 PTPRS DDR2 H3-3A CLDN11 MXD4 TNFSF13B RPS6KA2 PRTN3 KRTAP19-1 MCF2L RASSF1 CCL2 NDRG1 APOE PDLIM1 MC1R SAP18 RRAS VCAN ZMYM5 POU6F1 SPSB1 CDK5RAP2 TPSAB1 ANKRD28 SOCS2 BUB1 MRTO4 PTX3 NUDT19 PSMC5 ABCD1 SPATS2L MAFB CDCA8 IL17B PLAAT4 TMEM132A TPD52L1 NUAK1 UBE2S ALG1L2 BORA EMP2 ANKRD10 MRPS6 BUD23 IRS1 TNIK HMGB2 FGF1 UNC13D AP1M2 VAX1 ARC PLK3 SLC41A2 RPL4 MYOF SDC4 PTK6 PSMC2 ITIH5 ETFB H1-1 ATRX RPL13A CYP1A1 KLF5 IRS2 CCT5 NMNAT3 TRABD2A DEPDC7 TRIM51 SYNPO TUBA1A MLIP PGK1 CLIC1 PPFIBP1 SNX10 EIF1 CCT2 ZFYVE16 HSPH1 ALPK2 CDC27 RGS9 SMIM20 SLC2A4RG HNRNPR KDELR3 CNN2 FADS3 EZH2 ASH1L HOXC8 STRA6 RASA4 MCTS1 RAD21 PLAUR ZAR1L LDLR TOP2A SLAMF7 AURKB HLA-A CD70 CAMTA2 DBNDD1 ADRM1 ZNF24 GTF3A NLRP1 CFL1 RSL1D1 IL24 CMTM3 SQSTM1 IGFBP6 UGDH ATP6V1C1 ALDH1A3 TUBB4B ILF2 NAA15 HPCAL1 RAC3 DNAJB9 UGCG CCNL1 BRCA2 IL10 PPP1R14C RPS6 RPS9 PSMD12 ABCB5 PRR5 PLGLB1 ASB9 RPS2 CCDC160 ENC1 PYROXD2 TDO2 UGT2B7 ANGPT1 MMP25 AXL TXNRD2 CCNH HTATIP2 LMO7 LOXL2 PIK3R3 MED9 VDAC1 BCAN PPFIA1 HHIP ATF6 LYPD6B TVP23C-CDRT4 WNT10A CADM4 CAMK1G EIF4EBP1 NUP35 HSPE1 EIF6 COLEC12 ACTB ST3GAL6 DNAH5 RAB32 EPHB1 DEPDC1 ABCA1 CLCF1 NEXN EYA3 RNF144B CCNB2 H2BC11 AMIGO2 TMEM163 ROPN1B GADD45B TENT5C CLSPN DSTN SYTL5 CACNA1A NPC2 STYK1 IGFBP5 ACTL6A ITGA5 NSMCE2 INF2 IGFN1 SH3BGRL HSPB1 CD52 RPS24 ESRP1 SLC4A7 TMEM45A RPL12 PSMC3IP ARRDC3 DDX17 YWHAQ KIN GATD3 CHCHD10 SUB1 ARGLU1 SPECC1 YBX2 FAM162A ASAH1 EFEMP2 RPL5 RGS16 RPP25 MAP3K7CL OSGIN1 CD59 DDIT4 PHLDA1 RTL3 FANCD2 GTSE1 RIPOR3 CAPS SNRNP25 CDC16 CSAG1 TNNI3 HERC5 RHOJ BATF3 FAM161A CYBA ABCA3 CHL1 BRIX1 TSC22D1 COL6A1 AKR1B10 RARG SLFN12 CKAP4 H1-2 CSRP1 TIPE1 RUNDC3A MAGEA1 KRT81 TENT5A ALDH1A2 YWHAB BTG3 MATN1 FBXO2 IFIT3 ADM DAGLB ZSWIM1 FERMT1 FABP5 CCT6A GOLIM4 LETM1 IRX4 NUPR1 GOLT1B MFSD2A KCNK7 PLAT TNFAIP6 EOMES RPS4X ITGB8 H3C8 PNMT OPRD1 CEMIP MAGED2 SPOCK1 PSMB2 RRAGD FNIP2 B3GALT2 DUSP6 ITGB1 UBC CALB2 RASD2 BFSP1 SNCA EID3 RHOB RAB17 PLB1 PFN1 CCDC30 DYNLL1 BNIPL TRIB3 PCED1B ADAMTS9 RHOC ARHGAP29 KLHL23 VAMP5 ACTG1 BFSP2 S100A5 BRI3 IFITM2 CCT7 TTLL7 JUNB ZNF385A SRBD1 CEMIP2 NANOS3 ITGA1 FAM171B CAVIN3 SFPQ SLC12A8 AURKA BSG POU3F2 PXYLP1 H4C3 AQP3 NR4A2 SMURF2 TAGLN TMEM98 HNRNPD CD58 PI15 OGFRL1 SEMA3A OCLN POPDC3 CAV1 SERTAD1 COL12A1 DUSP10 NIBAN1 ARPC5 SH3BGRL3 DNAJB2 GAPDH KRTAP2-3 SEMA6C RAB10 TKT N4BP2L2 G2E3 YWHAZ HBEGF USP43 GCLM CCNE2 FH HIBCH OLFM1 RGS5 RPL9 PLLP PXDC1 ENPP1 EVA1C NRN1 CTNNBIP1 HTN3 TUBB2A TNC GSN BBC3 SRPX CREB5 SDC1 MT-ND4 NRXN3 SH3BP4 FRMD6 PLCL1 FZD8 FGF18 CEBPB CDKN1C HJURP NOP53 EIF3H LEF1 CDK4 SPOCD1 SPEN INMT TPI1 DYDC2 CRISPLD2 ESR1 LGALS3 CD96 LARP6 PRKN PLAU ARHGEF10 MANF HEY1 SDC2 PTMA PHGDH PDP1 VASP PDLIM3 RPS6KA5 ATOX1 MRPL13 ARMC9 HSPA1A H2AC6 KRT80 PEA15 NR2F2 BAIAP2L2 PTAFR PINLYP FLNA MAP7D2 OST4 CACYBP APOL6 XRCC5 IGF2BP1 FSBP TPPP3 SMCO4 IFIT1 EEPD1 VGF CD82 RPL6 S100A6 ZNF385D NRCAM ANO10 TUBA1C PRNP HSPA8 EFHD2 DSTYK IRF2BPL PPP1R15A MEF2C ZNF652 IFIT2 TRIM38 APOL2 CAVIN1 TM4SF18 HOXD13 AFAP1L2 CSRP2 TPM2 MMP1 DCN RSPH1 CD63 PIMREG DNAJC3 SYTL2 UBASH3B SPC24 CCDC50 F12 CSNK1A1L PPP4R2 PRSS27 NQO1 GPR37 SYNJ2 TIPARP PLOD2 RHOV GLRX PRKCB CDKN2C BTBD10 FOSB MYL12A IL11 PLD1 KRT18 ST3GAL4 MYO10 SERGEF INSIG2 TRIM63 RXRG SETDB2 HMGA1 CCN1 CHMP5 MMP16 PTGR1 HSD17B14 HOXD4 PCBP4 MT-ND3 RCN1 SOX10 SAMD5 ARF4 HEXIM1 BAAT NCAM2 RGS20 MTCL3 WTIP SLC20A1 GADD45A CENPV ERP44 AKAP12 KDM5B ACTA2 SLC39A4 MCUB SLC24A5 MYBL2 ANP32B RRM2 MAP3K12 TTLL4 LHX8 YBX1 CCND1 DBF4 TMT1A TCEAL9 RFTN2 TGIF1 NAT16 GLMP S100B CPA2 RPL22L1 S100A11 RHOBTB3 SKIL POLQ DLX1 DCBLD2 LMO4 MAGT1 ITGBL1 RRAS2 HES6 EIF3I LIMD2 H2BC9 TOB1 CXXC5 SIRPA NEDD4L GPSM2 ZNF483 PAGE5 PKD1L2 RAB6C TLE3 CLTA SCRG1 MYO15B ANKRD40 KYNU CRMP1 NRIP3 OR51B5 RNF175 ZNF114 DCT ZNF367 SRSF6 VPS53 NOLC1 FGFBP2 RPS3A COL5A3 ALCAM ATAD5 MLLT11 LY6K RDH8 CLEC2D CACNA1E DLGAP5 MYBL1 NCKAP5 TSPYL1 POU2F2 SIGIRR NUSAP1 MMAA TPM4 NAIP PSAP RPL39L FCRLA IL1RAP EPN2 MB HRH2 TFDP1 PPY DMKN GBE1 GLUL VEGFC RBM8A PCDH1 SNX15 SVIL KCNN2 BTG1 RASSF3 ID1 FAM76A CDKN2B FLT1 SMAD3 NUF2 PTPRN FAM167B IFRD1 RMI2 TES CHST3 HSP90B1 PORCN H2AJ IFT81 XXYLT1 APOOL CENPF DEPP1 RAD9A ELL2 PAEP PRKAB2 PHLDA2 TLR4 PYGL BEND5 MGST1 KIF4A EGFL8 ANKRD30B VMA22 JAG1 LMOD3 PCYT1B SEMA3B NPIPB2 BLVRB DNAJB1 PTMS LY6E MTURN JMJD6 H2AC20 ING2 GHR NPM3 TFCP2L1 MT-ND2 NAV3 RRBP1 HHEX SLC4A8 MYH10 ABLIM3 RGS10 GDF15 HR EEF1B2 SKP1 MT-CO3 SESN3 CRYAB HNRNPA3 CFAP251 CDCA2 CDKL1 PCLO FHIP2A CLIC4 MITF ID2 ACTN1 APOO ZNF570 RPL21 RSL24D1 DNAAF11 TIMP3 COL5A1 CSF1 PSCA IER3 ELMO1 ZNF703 TRA2A MICAL2 STAG2 SEC11C CDK1 ARMCX5-GPRASP2 CCDC171 NES IDS KCNAB2 LPAR5 SPC25 LAMB3 GFI1B FGF14 FLRT3 ZNF622 GAN EXOSC1 TARS1 CALU HMOX1 CSMD2 ZNF354C TAFA5 INSR CLDND1 HNRNPU ZNF440 CTNNA2 PLEKHO1 RAPGEF5 WIPI1 DYNLT3 MASP2 HES2 MSC CAPN2 PLSCR1 ANKRD11 SLC6A8 TFAP2C BCAS1 ARHGAP22 HSPA9 SHISAL1 SLC38A8 CNOT9 HMGA2 DNAJB6 EPHA2 H4C8 ANKS1B KCNJ2 NUDC GRAMD1B SAT1 KLF6 LMNA PTHLH CXCL8 CYTL1 FCMR H3-3B INSIG1 HBG2 CCNE1 MDH1 CST1 KRCC1 DMTN DPYSL2 BARD1 ANXA2 CAV2 NTM CDC20 TALDO1 FMN2 DNER SLC26A2 ARMC12 PELO TNFRSF21 PDCD6 TEX30 PLK1 MAPRE1 UBAP1L DGAT2 SOCS3 RASGRP3 PKM SLC27A3 CRIM1 RUNX1 P4HA2 CALM2 TMSB15B TMEM263 SLC9B1 PLP2 SKP2 BST2 MAGEA3 RPL10 DIPK1B EPS8 VANGL1 KMT5A HES4 DENND2D CAMK1D EEF1A1 RTN4R TRIB2 NT5E PSAT1 TINAGL1 STK32A RAP2B DNASE2B FBLIM1 KRABD1 KCNN4 TMEM33 SHISA3 FKBP1A KDELR1 MTSS1 VDAC2 MYCBPAP CDC42EP3 SGPP2 RIPOR2 CLU ADNP NR2F1 SLC5A3 ZP1 VPS26A NOTCH3 ZFAND2A MAF PLK2 SLC35F6 PLEC DCAF13 COX7B HSPA4 HSP90AA1 NRG4 DNAH11 TMF1 TUBB TIMM17A NUDT8 CDH19 PHLDB2 AKIRIN2 PODXL ARL6IP1 PIP4K2A HNRNPM CTTN NDUFAF7 EEIG1 CCDC57 IFI16 ASGR1 PCLAF MLANA APOL3 SEC22B MAPK10 PPIB NAP1L3 RGCC G6PD CGGBP1 ISG15 CEBPD PALM3 ANXA6 ZNF556 SLC7A11 MT-ATP6 ATP1B3 BMP7 MRPL36 EFCAB7 MIDN BLVRA SPHK1 GDNF DLX2 DUOX1 THBS4 DERA SYNGR1 S100A14 ZFP30 SBDS FN1 CDC6 MYADM KCNG1 PGF TK1 HRCT1 MORF4L1 NKX3-2 ELAPOR1 GMCL2 AP3B2 UNC13A ATF4 TEX29 SLC25A37 MFSD12 SIX2 ITM2B TMED4 DDX39A SEPTIN9 GPRIN3 SEMA6A TSC22D3 USP18 CRYM RPL14 ERBB3 FAT1 NR4A3 LRRC75B SYNGR3 PYCARD SLC30A7 KCNQ2 PDE4DIP RP1 TNFRSF12A DYNC1I1 DNAJC6 CENPX CHST1 HLA-DPB1 RGS17 NKX3-1 AK5 CIITA CORO2B TSPAN19 DLC1 TRAF1 AFMID FBXO17 CDKN1A TNS1 SLC25A34 ZNF85 GPM6B VEGFA IL15RA ADAM19 HSPD1 TTC39A CRIP2 ATP5F1B COL6A3 SNW1 DEPTOR H1-3 TXNIP TNIP1 GOLGA3 RDH10 E2F8 TCF4 NR0B1 NUCKS1 CDCA3 RPF2 ZC3HAV1 FOSL2 ARRDC4 MCM10 PPIF TGFB1 RAB38 MAP2 SAMD14 PYCR1 CACNA1G ATP6V0D2 IMPDH2 DDIT3 CASP2 STK17B AVIL KIF5B VIM BATF TRIM2 STMN3 AIG1 ITGA11 SDCBP2 PFDN2 RPS3 NAP1L1 ALDH3A2 SYCE2 CNTNAP3C EIF2S1 CCNG1 H2BC21 FEZ1 PAG1 RAMP1 UTP6 COTL1 ENO1 NPPC KLHL41 FTL SF3B6 DNTTIP1 CTNNAL1 MSX1 LRGUK MT1F ITGA2 LIMCH1 B4GALT1 IER2 DENND2A ANKRD18B THBS1 ITGA4 GCHFR GAPDHS ANK3 STARD10 RND3 PLPP4 POC1B MARCHF3 CYGB NUCB2 CBLB ENO4 STON1 SMAD9 TSSK4 TNFRSF14 CRX FST RIGI SLC60A1 ADTRP MMS22L TIMP2 S100A2 SERF1B OASL REEP4 SERPINE2 TYMS SLC25A3 IL17RE BIRC3 PPP1R18 PARP1 ALOX5AP TPST1 MUC12 TMEM151A RHOQ SNAI2 GBP3 MAP2K3 PRRC2C NIFK RPS19 IFNGR2 SIRPB1 FGFR1 PKIG CFAP61 NHSL1 RASD1 HOXA10 MT-ND6 TRIM16 ACSL4 PRDX4 ME1 IL6ST RCVRN DACT1 TXNRD1 MAP1LC3B ARHGAP11A KLF10 PRR11 STX1A RRP1B SOBP AHNAK HIF1A SLC13A3 STC2 AQP6 GIGYF1 HNRNPA1 H2BC15 LBR ANXA1 UCP2 TMEM255B PLEKHN1 MTDH LCP1 KIF20B R3HDM2 OSER1 THRAP3 SPRY2 LRTM3 NOG SLC30A1 MBNL2 RLBP1 EDIL3 TCEAL4 UNC80 ERRFI1 FAM43A QPCT PDHA1 KIF2C PHLDA3 TGFB2 PER2 CTSK UBTD1 DNAAF3 EIF3A PFN3 MRPS25 APOL1 EFNA5 HSP90AB1 EDNRB NME1 RASGRF1 RNASE4 GCNT3 UCN2 PCSK6 ABCB7 LPIN2 FMN1 BAMBI SACK1D LDAF1 PRDX2 SLAMF8 SOX8 HAGHL PTPRE ACTR3 PLEKHS1 LIF SLC45A2 PCDH7 SERINC4 UBB FRMD4A CD9 CTSW ANGPTL2 KCNJ12 MAFF IGBP1 ZNF106 KLF4 IFITM10 TGFB1I1 INPP5F BICC1 OTULINL E2F2 IGFBP2 CCDC146 SLC7A8 WDFY2 RSRC2 ZC3H4 FOSL1 PPL TRIM7 MMP15 CST7 IRF1 CDK6 ACOT7 GJB1 SPAG9 TFAP2A FABP3 LPIN1 COL6A5 TSHZ2 BIK MESP1 PNRC1 LPCAT2 RPS27L YPEL3 DKK1 TGM5 LAPTM4A PAX8 UBALD2 MMP24OS BHLHE41 CD163L1 LRIF1 FYB1 WDR46 RPL7A ARL4A ZMYND10 PTPRF SYDE2 CEACAM1 VDAC3 NCEH1 LITAF BAALC CYP4F11 DEXI MAP1B DISP2 OSBPL10 NOC3L CCNB1 SRSF5 NRP2 CASP9 TLE4 RCAN1 ITM2C TTC3 AMOTL2 STK17A SNX24 NFATC2 SOX4 FSCN1 S100A13 TRAF3IP2 ZMAT5 ASIC4 KLF7 GRB2 CLEC2B CKB CCNA1 AMDHD2 PCMT1 HIGD1B ACSM3 KCNMA1 UBE2L3 PDRG1 DOCK10 LY6G5B ZNF525 CD55 TLL2 DST GFPT2 FXYD3 CTSL PPIA PEBP1 APOBEC3C EIF2S3 ATP1B1 RNLS TBC1D4 LIMA1 SPRY4 GNG4 CKAP2 MYL12B MAP4K4 ARL6IP5 CITED2 CDCA7L P4HA1 TMBIM6 STMN1 RIMKLA FGFRL1 CTSB DOK1 CDH1 SGO2 ZNF329 TMEM209 FNDC3B ARID4B REV3L SERTAD4 FOS TM4SF1 SPRR3 JUN PLEKHF1 KCNIP2 TCN2 PTGES3 SYN1 PRADC1 TPM1 AGK RAE1 IGFBP7 HDAC5 NOP58 SIX3 SSTR2 ALDH1L1 CSNK2A2 SLAIN1 BEX1 EIF3F CTNNA1 LEMD1 SLC12A2 SH2B3 SSU72 MT-CO2 PTTG1IP HCFC1R1 RPS13 BIRC5 HNRNPAB UBL3 RIN2 SLC10A3 ASF1B LHX4 DNAJA1 WARS1 RASL10A EPHX1 GNG11 STXBP6 PMEPA1 EVA1A UTRN MARCKSL1 TCEAL8 E2F1 SLC39A12 ESCO1 SPP1 TFF3 RARRES1 EEA1 DDX5 MCAM SP140 PALLD LRPAP1 HCCS COPZ2 ARHGAP8 DAAM1 STEAP1 GPNMB GPAT3 HMMR NME4 PAFAH1B1
